Paper: PMC7673780
Gene lists read by software from the paper's tables and supplementary files (Rummagene). Names were converted to human gene symbols, whatever the organism studied; row order is not kept.

Column: elife-55547-fig3-data1.docx-0-Protein
Caption: Analysis of WASp’s amino acid sequence did not find any xLIR domains (**Figure 3—source data 1**)  Summary of LC3-interating regions of human WASp and all seven subunits of the ARP2/3 complex as identified using the web resource developed by Kalvari et al.Meaningful PSSM scores predictive of possible LIR domains are identified in the range 13–17 (highlighted in grey), with balanced accuracy most optimal at 15 or 16
Genes (6): ARPC1A, ARPC1B, ARPC2, ARPC3, ARPC4, ARPC5
